Paper: PMC6198670
Source: Rummagene, which extracts columns of genes from supplementary tables. Genes are given as human symbols even where the study used another organism, and not in the table's order.

Column: v1.xml-Table_2-Gene_symbol
Genes (17): BPGM, CCR7, BACH2, XK, TENT5C, POU2AF1, TCL1A, FCRL3, SNCA, CA1, PAX5, MS4A1, STRBP, FECH, GYPB, HEMGN, ARG1

Column: v1.xml-Table_3-Symbol
Genes (19): PRKCA, ITPR1, CAMK4, PRKCH, RASGRP1, PRKCQ, LCK, CD28, LAT, NFATC2, CD3D, RRAS2, CD3G, HLA-DOB, CD8A, PLEKHA1, CD247, TXK, ITK

Column: v1.xml-Table_5-Gene_Symbol
Genes (5): ARG1, CD8A, CCR7, CD28, CD27

Column: v1.xml-Table_6-Gene_name
Genes (7): CD28, XK, CD8A, ARG1, CCR7, CA1, CD27
